Paper: PMC12101870
Source: Rummagene, which extracts columns of genes from supplementary tables. Genes are given as human symbols even where the study used another organism, and not in the table's order.

Column: hoaf022.nxml-Table_1-Protein_name
Genes (7): AARS1, EPRS1, LARS1, MARS1, TARS1, VARS1, WARS1

Column: hoaf022.nxml-Table_2-Protein_name
Genes (14): ALYREF, HNRNPC, PRPF6, RBM17, SF3A1, SMNDC1, SNRNP200, SNRNP40, SNRPD2, SRSF1, SRSF3, SRSF5, U2AF2, WBP11
